Paper: PMC7772431
Source: Rummagene, which extracts columns of genes from supplementary tables. Genes are given as human symbols even where the study used another organism, and not in the table's order.

Column: Table_1.xlsx-Feuil1-Unnamed_0
Caption: Click here for additional data file
Genes (432): PSMG3, SERPINB1, GALNT12, RHOJ, RGL3, CSRNP1, AGFG2, CHRM3, IL24, PTK2B, ZNF267, PTGFRN, COLGALT1, FLI1, OR1J4, HIVEP3, TAS2R20, PCOLCE2, OAF, SPRY4, C6orf132, NPL, TMEM266, USP43, KCNMB4, TSLP, CABLES1, SCUBE3, CACNA1A, TRIM35, LRRFIP2, NPR3, H1-0, PTGIS, FAT3, CLEC12B, CPAMD8, ADORA1, RAPGEF2, RARB, PDLIM3, JAG1, COL23A1, NT5C3A, RAB11FIP1, ALS2, SLC1A1, USP8, PACSIN2, CNPY4, EPHA4, KCNJ8, SCHIP1, HS3ST3A1, RAB40C, SLC16A6, HOXD13, RBMS1, NECTIN1, GMFG, MYH10, PLCE1, CTNNBIP1, SIM2, FSIP1, ZC3H12A, DKK2, MEOX2, DEPTOR, THY1, RAB39B, CASK, ENKUR, SPATS2, RGN, NCALD, C12orf60, SP140L, KRT8, CCDC110, PLEKHG3, SIPA1L2, TMEM233, CDC50B, HEPH, CSMD2, GFPT2, FAM171A1, MGP, PRTG, BAIAP2L2, VPS54, ERRFI1, EFNB2, DES, TEK, GIPR, LYN, BCR, AVL9, TBCC, SFRP1, MCRIP1, RUNX3, RAMP1, ITGA2, ENPP2, ATF3, HOXD10, DAZAP2, ZNF362, RNF144A, NRP1, KRT18, EMCN, DCHS2, ATOSA, CXCL3, AHCYL1, SWAP70, DEPDC7, ENDOD1, CACNG7, IGSF3, TP63, TCF7L1, FOXL1, NMNAT2, DNAJC6, ITGB8, BMP2K, ALPL, PRDM16, RNF125, PDC, IFT46, MTMR1, DGAT2, DAPK1, ZNF266, FHDC1, GATA6, TOM1L1, ZFPM2, ERG, PAPLN, APBB1IP, POLR1F, HEYL, MSX2, CXCL8, ROBO1, TRPA1, BGN, CNN1, SLC17A7, NOTCH3, HSPB6, ITIH5, GTF2F2, MLLT11, SQOR, DIRAS3, RNF157, CTSS, MALL, OSBPL3, SHROOM4, ASB13, ADH1C, HOXD11, FBXL12, TMEM123, ENPEP, EPB41L4B, ATP8A1, LZTS1, KIAA1755, C8orf34, GPR37, CD83, FZD2, TRIM68, TMEM102, TACC2, SHISAL1, MOV10L1, NFKBIA, ETS1, ADTRP, SNTA1, CTTNBP2, RGS4, CHAMP1, PENK, SMAGP, TIPARP, PALMD, TNFRSF19, PTPRE, SCRG1, PI16, NR5A2, PANK1, ARL2BP, GNRH1, CCDC170, KAZALD1, SIPA1L3, EMP1, STX3, PSG1, RHOQ, SLC6A17, ARHGEF4, HOXD9, HBEGF, BMP6, SOCS5, BCL11B, FAM89B, CDH6, MAP7D3, ITPR1, IRF1, SHE, LRRC3, OGFRL1, DBN1, GLI2, NPR1, NR2F2, MAPRE2, CCDC184, SHISA9, TPD52L2, LYPD1, OPHN1, GREB1L, CEP112, SPART, TMEM130, TIAM1, SSBP3, VSNL1, SPATA13, TINAGL1, RABL6, RASGEF1A, TRIM36, PLCXD3, IL18, CYRIA, PGPEP1, SCN2A, ANKRD28, TMEM87B, RFX3, MOB3C, GJA1, TIAM2, NOD1, ROBO2, GRIK2, PROCR, KIF13A, SHC3, FGL2, LITAF, ENPP5, GK5, ZNF768, PTPRK, MEOX1, TRIM9, MAP7, LSM1, NFATC2, CACNA2D4, CA12, LYPD6, LTBP1, CFAP184, ZBTB21, INPP4B, IL17RB, CD320, DNER, CARD6, MYBPH, HOXB8, TMEM41B, ITPK1, PDK4, FZD4, PAQR5, MCTP2, ITSN2, C10orf105, PLCH1, DPF3, MAP3K3, ABCC9, DDX42, CD9, SYT7, COL24A1, EPB41, OPTN, ATF5, GNA14, HMOX2, NECTIN3, NBEA, TFAP2C, SRSF5, SCN3A, WLS, TAOK3, SAMD5, PNPLA3, RELN, PTGER2, PTPRN, CDH2, FOSB, COL22A1, SLC11A2, WIPI1, ADD2, HHIP, BIRC3, GAP43, CADPS, NEO1, CHPF, ITGA5, TFPI2, EGR3, AGO2, SDK2, LAPTM5, MMP3, ZNF587B, KIF5C, VSTM2L, SYTL4, GALNT2, CMKLR1, CLEC1B, DISC1, BRD3, KY, RABGAP1, MINAR1, COLEC10, PKIA, TMEM43, RNF128, IL15, CD40, PLS3, LIN7A, DYNLT5, MFAP5, LAMC2, ADAMTS5, OR1Q1, ASPN, FIBCD1, SYTL2, ANK3, PHKA2, IL36R, UNG, PREX2, TBX3, PITPNM1, APCDD1, DIPK1A, CTSZ, RADX, CTSC, CHLSN, MARCKSL1, PLEKHA6, HTR2B, ATP2B1, RNF167, BAG1, CACNG8, WNT7B, AXIN2, SULT1B1, KCNH1, RBM38, CPNE8, ABCA5, GRIN2D, CDKN1C, POU2F2, TLE3, SHROOM2, ADAMTS15, PDZD2, ARPC1A, LRFN5, PHEX, CLEC2B, INHBB, CTHRC1, TCF21, TBC1D2, RASA2, PDE3B, CLEC12A, RGL1, ADAMTSL1, ARMC9, LCNL1, SLC19A2, ZNF704, ASPA, PRR15, DRAM1, KCNJ6, RAC2, A2M, MDGA1, UCN2, GRIA3, POU3F2

Column: Table_1.xlsx-Feuil1-Unnamed_1
Caption: Click here for additional data file
Genes (434): RNF157, BAG1, SCUBE3, HTR2B, NOD1, GMFG, PI16, FOSB, PSMG3, COL22A1, MEOX1, SLC6A17, CLEC2B, SPART, TBX3, TFAP2C, PTK2B, CHLSN, NR2F2, GRIA3, RBMS1, COLEC10, ATF5, ZFPM2, MAP3K3, KCNH1, KIF13A, ADAMTS5, KIAA1755, ZNF587B, DIRAS3, AHCYL1, PACSIN2, EPB41, RAC2, BMP2K, GRIK2, LYPD1, MINAR1, ENKUR, CADPS, TEK, ABCA5, TPD52L2, HOXD10, TBC1D2, RNF125, PSG1, DNAJC6, CDC50B, CTHRC1, HMOX2, TMEM41B, DNER, C10orf105, SCN2A, SYTL2, KCNMB4, PENK, HEPH, AXIN2, RBM38, CLEC12A, MGP, ADD2, SLC11A2, FLI1, ERRFI1, TRIM35, TCF21, FSIP1, HOXB8, PANK1, ANK3, LRRC3, BMP6, A2M, CTNNBIP1, TOM1L1, NBEA, SWAP70, INHBB, PREX2, SP140L, GK5, RAPGEF2, MYH10, WLS, PLCH1, ATP8A1, TMEM233, RUNX3, MDGA1, IGSF3, NFATC2, RAB11FIP1, PHKA2, APBB1IP, PTGER2, BGN, TMEM123, FAM171A1, CACNG8, CHPF, ROBO1, TRIM36, BRD3, PTGFRN, RAB39B, BIRC3, RADX, ITGA5, GLI2, SLC16A6, TRIM68, LCNL1, SOCS5, POLR1F, SMAGP, PHEX, ENDOD1, EMP1, LYPD6, PCOLCE2, NT5C3A, FOXL1, NR5A2, ZBTB21, HOXD9, ZC3H12A, DES, OAF, EGR3, ZNF768, GPR21, SCN3A, ADAMTS15, HOXD13, NRP1, SULT1B1, BHLHE40, TIAM1, CTTNBP2, DISC1, ZNF267, SSBP3, AGO2, CLEC1B, CCDC184, C6orf132, LYN, NFKBIA, ETS1, OGFRL1, ARHGEF4, MARCKSL1, RELN, LRFN5, IL15, ATOSA, HSPB6, ENPP5, DBN1, CFAP184, CTSS, CXCL8, CSMD2, SPATS2, GFPT2, PALMD, IL36R, TAOK3, MCTP2, CD9, RHOQ, RHOJ, IL24, C12orf60, MLLT11, MSX2, RNF128, LRRFIP2, POU3F2, ASB13, FAM89B, FHDC1, TIPARP, ARMC9, OR1J4, PDZD2, DPF3, MCRIP1, SLC19A2, OPHN1, C8orf34, OR1Q1, SHE, CPAMD8, OPTN, PTPRE, CACNG7, RFX3, SIPA1L2, ITPK1, MTMR1, LZTS1, TCF7L1, SPRY4, SLC1A1, SHROOM4, HEYL, PRR15, ZNF362, LSM1, ZNF704, CXCL3, NPR3, SYT7, PLEKHA6, CNPY4, GIPR, TRIM9, CYRIA, BCR, COLGALT1, RARB, ADORA1, EPB41L4B, PDC, TMEM130, NPR1, DEPTOR, DKK2, ENPEP, SERPINB1, TINAGL1, KRT18, PKIA, FIBCD1, RASA2, APCDD1, PAQR5, MOB3C, TMEM266, HBEGF, PLS3, ZNF266, ANKRD28, OSBPL3, RAB40C, ALS2, CA12, SNTA1, LAMC2, H1-0, PAPLN, RGL3, TSLP, CSRNP1, MAPRE2, UNG, VSNL1, SYTL4, RAMP1, HOXD11, ITIH5, CEP112, EFNB2, SHISA9, PTPRN, SRSF5, TMEM102, JAG1, NEO1, SOD2, TAS2R20, THY1, CD40, IFT46, BAIAP2L2, AVL9, MAP7D3, CASK, PLEKHG3, CABLES1, GNA14, CDH2, COL24A1, STX3, CHRM3, SIPA1L3, CTSC, DIPK1A, COL23A1, EPHA4, GREB1L, ASPA, CACNA2D4, PTGIS, RASGEF1A, PDE3B, IL17RB, KY, SLC17A7, PNPLA3, PDLIM3, WNT7B, KCNJ8, PROCR, PTPRK, CACNA1A, UCN2, RABL6, FZD4, ATF3, PITPNM1, ABCC9, ENPP2, FGL2, BCL11B, RNF144A, CDH6, DEPDC7, TIAM2, HS3ST3A1, DRAM1, SDK2, TP63, TRPA1, GALNT2, DYNLT5, INPP4B, RGS4, SHISAL1, TACC2, MALL, TMEM43, VPS54, DAPK1, ITSN2, FAT3, PRDM16, MMP3, TBCC, MEOX2, CCDC170, ERG, DAZAP2, CCDC110, GJA1, CPNE8, PRTG, LIN7A, GRIN2D, VSTM2L, ARL2BP, CLEC12B, CHAMP1, KIF5C, EMCN, ADH1C, RNF167, SIM2, ATP2B1, SCRG1, SQOR, NECTIN3, ADAMTSL1, GATA6, PGPEP1, GALNT12, KAZALD1, CMKLR1, IL18, FBXL12, ASPN, NPL, KRT8, MFAP5, TMEM87B, DDX42, HIVEP3, LTBP1, GAP43, PLCXD3, KCNJ6, NECTIN1, MYBPH, RGN, MAP7, TNFRSF19, LITAF, ARPC1A, SHROOM2, CARD6, TLE3, ITGA2, DCHS2, WIPI1, NCALD, USP43, SPATA13, RGL1, NMNAT2, TFPI2, POU2F2, ITGB8, PDK4, SCHIP1, LAPTM5, IRF1, CTSZ, GPR37, PLCE1, SHC3, ROBO2, AGFG2, NOTCH3, ITPR1, GTF2F2, SFRP1, DGAT2, CNN1, GNRH1, FZD2, HHIP, USP8, MOV10L1, SAMD5, CDKN1C, CD320, ALPL, CD83, ADTRP
